Paper: PMC7848144
Gene lists read by software from the paper's tables and supplementary files (Rummagene). Names were converted to human gene symbols, whatever the organism studied; row order is not kept.

Column: fnins-14-617973.nxml--Gene_name
Caption: All quantitative data are presented as means ± SEM. Primer sequences are listed in **Table 1**  Shows RT-PCR primer sequences used in our experimentsB2mGluA1GluA2GluA3GluA4GluN1GluN2AGluN2BGluN2CGluN2DGluN3BGrm1Grm2Grm3Grm4Grm5Grm6Grm7Grm8
Genes (10): GRIN2A, GRIA2, GRIN2D, GRIA4, GRIN3B, GRIN1, GRIA3, GRIN2C, GRIA1, GRIN2B
